Source: Rummagene, which extracts columns of genes from supplementary tables. Genes are given as human symbols even where the study used another organism, and not in the table's order.

Genes (10): IFIT3, OAS2, MX1, IFI44L, OAS1, OAS3, IFIT1, RSAD2, ISG15, BST2
Column: 41423_2018_Article_151.nxml--Unnamed_0
Caption: analysis showed that GECs induced various ISGs in response to HIV-1 at 48 h (**Table 2**)  HIV-1 mediated upregulation of different interferon-stimulated genes (ISGs) in primary genital epithelial cells (GECs)MX1ISG15IFIT1IFIT3IFI44LRSAD2OAS1OAS2OAS3BST2

Paper: PMC6355787
